Paper: PMC8714135
Source: Rummagene, which extracts columns of genes from supplementary tables. Genes are given as human symbols even where the study used another organism, and not in the table's order.

Column: aging-13-203771-s002.xlsx-Supplementary_Table_1-Supplementary_Table_1_IRGs_retrieved_from_the_ImmPort_database
Caption: genes (Supplementary Figure 1A, 1B). 2,483 IRGs were also collected from the ImmPort database (**Supplementary Table 1**)
Genes (1375): A2M, ABCC4, ACKR1, ACKR2, ACKR3, ACKR4, ACO1, ACTA1, ACTG1, ACVR1B, ACVR1C, ACVR2A, ACVR2B, ACVRL1, ADA2, ADAR, ADCYAP1R1, ADIPOQ, ADIPOR1, ADIPOR2, ADM, ADM2, ADRB1, ADRB2, ADRM1, AEN, AGER, AGRP, AGT, AGTR1, AGTR2, AHNAK, AIMP1, AKT1, AKT2, AKT3, ALB, AMBN, AMELX, AMH, AMHR2, ANGPT1, ANGPT4, ANGPTL1, ANGPTL2, ANGPTL3, ANGPTL4, ANGPTL5, ANGPTL6, ANGPTL7, ANOS1, ANXA6, AP3B1, APLN, APLNR, APOBEC3A, APOBEC3C, APOBEC3F, APOBEC3G, APOBEC3H, APOD, APOH, APOM, AQP9, AR, ARAF, AREG, ARG2, ARRB1, ARTN, AVP, AVPR1A, AVPR1B, AVPR2, AZGP1, AZU1, B2M, BACH2, BCL10, BCL3, BDNF, BECN1, BID, BIRC5, BLNK, BMP1, BMP10, BMP15, BMP2, BMP3, BMP4, BMP5, BMP6, BMP7, BMP8A, BMP8B, BMPR1A, BMPR1B, BMPR2, BPHL, BPI, BPIFA1, BPIFA2, BPIFA3, BPIFB1, BPIFB2, BPIFB3, BPIFB4, BPIFB6, BPIFC, BRAF, BRD8, BST2, BTC, BTK, C3, C3AR1, C5, C5AR1, C5AR2, C8G, CACYBP, CALCA, CALCB, CALCR, CALCRL, CALR, CAMP, CANX, CARD11, CASP3, CAT, CBL, CBLB, CBLC, CCK, CCL1, CCL11, CCL13, CCL14, CCL15, CCL16, CCL17, CCL18, CCL19, CCL2, CCL20, CCL21, CCL22, CCL23, CCL24, CCL25, CCL26, CCL27, CCL28, CCL3, CCL3L1, CCL3L3, CCL4, CCL4L1, CCL4L2, CCL5, CCL7, CCL8, CCN1, CCN2, CCN3, CCR1, CCR10, CCR3, CCR4, CCR5, CCR6, CCR7, CCR8, CCR9, CCRL2, CD14, CD19, CD1A, CD1B, CD1C, CD1D, CD1E, CD209, CD22, CD244, CD247, CD28, CD320, CD3D, CD3E, CD3G, CD4, CD40, CD40LG, CD48, CD70, CD72, CD74, CD79A, CD79B, CD81, CD86, CD8A, CD8B, CDC42, CDH1, CDK4, CDNF, CELA1, CER1, CETP, CGA, CGB1, CGB2, CGB3, CGB5, CGB7, CGB8, CHGA, CHGB, CHIT1, CHP1, CHP2, CHUK, CIITA, CKLF, CLCF1, CLDN4, CLEC11A, CLEC4M, CMA1, CMKLR1, CMTM1, CMTM2, CMTM3, CMTM4, CMTM5, CMTM6, CMTM7, CMTM8, CNTF, CNTFR, COLEC10, COLEC12, CORT, CR2, CRABP1, CRABP2, CREB1, CRH, CRHR1, CRHR2, CRIM1, CRIPTO, CRIPTO3, CRLF1, CRLF2, CRLF3, CRP, CSF1, CSF1R, CSF2, CSF2RA, CSF2RB, CSF3, CSF3R, CSH1, CSH2, CSHL1, CSK, CSPG5, CSRP1, CST4, CTF1, CTLA4, CTSB, CTSE, CTSG, CTSL, CTSS, CX3CL1, CX3CR1, CXCL1, CXCL10, CXCL11, CXCL12, CXCL13, CXCL14, CXCL16, CXCL17, CXCL2, CXCL3, CXCL5, CXCL6, CXCL8, CXCL9, CXCR1, CXCR2, CXCR3, CXCR4, CXCR5, CXCR6, CYBB, CYLD, CYSLTR1, CYSLTR2, DAXX, DCD, DCK, DDX17, DEFA1, DEFA1B, DEFA3, DEFA4, DEFA5, DEFA6, DEFB1, DEFB103A, DEFB103B, DEFB104A, DEFB104B, DEFB105A, DEFB105B, DEFB106A, DEFB106B, DEFB107A, DEFB107B, DEFB108B, DEFB110, DEFB112, DEFB113, DEFB114, DEFB115, DEFB116, DEFB118, DEFB119, DEFB121, DEFB123, DEFB124, DEFB125, DEFB126, DEFB127, DEFB128, DEFB129, DEFB130A, DEFB130B, DEFB131A, DEFB131B, DEFB132, DEFB134, DEFB135, DEFB136, DEFB4A, DEFB4B, DES, DHX58, DKK1, DLL4, DMBT1, DUOX1, DUOX2, EBI3, ECD, ECPAS, EDN1, EDN2, EDN3, EDNRA, EDNRB, EED, EGF, EGFR, EIF2AK2, ELANE, ELAVL1, ELN, ENDOU, ENG, EPGN, EPO, EPOR, EPPIN, ERAP1, ERAP2, EREG, ESM1, ESR1, ESR2, ESRRA, ESRRB, ESRRG, F2R, F2RL1, FABP12, FABP2, FABP3, FABP4, FABP5, FABP6, FABP7, FABP9, FAM3B, FAM3C, FAM3D, FAS, FASLG, FCER1G, FCGR2B, FCGR3A, FCGR3B, FCGRT, FCN2, FGA, FGF1, FGF10, FGF11, FGF12, FGF13, FGF14, FGF16, FGF17, FGF18, FGF19, FGF2, FGF20, FGF21, FGF22, FGF23, FGF3, FGF4, FGF5, FGF6, FGF7, FGF8, FGF9, FGFR1, FGFR2, FGFR3, FGFR4, FGFRL1, FGR, FIGNL2, FLT1, FLT3, FLT3LG, FLT4, FOS, FPR1, FPR2, FSHB, FSHR, FURIN, FYN, GAL, GALP, GALR2, GALR3, GAST, GBP2, GCG, GCGR, GDF1, GDF10, GDF11, GDF15, GDF2, GDF3, GDF5, GDF6, GDF7, GDF9, GDNF, GFAP, GH1, GH2, GHR, GHRH, GHRHR, GHRL, GHSR, GIP, GIPR, GKN1, GLP1R, GLP2R, GMFB, GMFG, GNAI1, GNLY, GNRH1, GNRH2, GNRHR, GPER1, GPHA2, GPHB5, GPI, GPR17, GPR32, GPR33, GRAP2, GRB2, GREM1, GREM2, GRK2, GRN, GRP, GSK3B, GUCA2A, GZMB, HAMP, HBEGF, HCK, HCST, HDAC1, HDGF, HDGFL3, HFE, HGF, HJV, HLA-A, HLA-B, HLA-C, HLA-DMA, HLA-DMB, HLA-DOA, HLA-DOB, HLA-DPA1, HLA-DPB1, HLA-DQA1, HLA-DQA2, HLA-DQB1, HLA-DRA, HLA-DRB1, HLA-DRB3, HLA-DRB4, HLA-DRB5, HLA-E, HLA-F, HLA-G, HMGB1, HMOX1, HNF4A, HNF4G, HRAS, HRG, HSP90AA1, HSP90AB1, HSPA1A, HSPA1B, HSPA1L, HSPA2, HSPA4, HSPA5, HSPA6, HSPA8, HTN1, HTN3, HTR1A, HTR3A, HTR3B, HTR3C, HTR3D, HTR3E, IAPP, ICAM1, ICAM2, ICOS, IDO1, IFI30, IFIH1, IFITM1, IFNA1, IFNA10, IFNA13, IFNA14, IFNA16, IFNA17, IFNA2, IFNA21, IFNA4, IFNA5, IFNA6, IFNA7, IFNA8, IFNAR1, IFNAR2, IFNB1, IFNE, IFNG, IFNGR1, IFNGR2, IFNK, IFNL1, IFNL2, IFNL3, IFNLR1, IFNW1, IGF1, IGF1R, IGF2, IGF2R, IGH, IGK, IGL, IKBKB, IKBKE, IKBKG, IL10, IL10RA, IL10RB, IL11, IL11RA, IL12A, IL12B, IL12RB1, IL12RB2, IL13, IL13RA1, IL13RA2, IL15, IL15RA, IL16, IL17A, IL17B, IL17C, IL17D, IL17F, IL17RA, IL17RB, IL17RC, IL17RD, IL17RE, IL18, IL18R1, IL18RAP, IL19, IL1A, IL1B, IL1R1, IL1R2, IL1RAP, IL1RN, IL2, IL20, IL20RA, IL20RB, IL21, IL21R, IL22, IL22RA1, IL22RA2, IL23A, IL23R, IL24, IL25, IL26, IL27, IL27RA, IL2RA, IL2RB, IL2RG, IL3, IL31, IL31RA, IL32, IL33, IL33R, IL34, IL36A, IL36B, IL36G, IL36R, IL36RN, IL37, IL38, IL3RA, IL4, IL4R, IL5, IL5RA, IL6, IL6R, IL6ST, IL7, IL7R, IL9, IL9R, ILK, INHA, INHBA, INHBB, INHBC, INHBE, INPP5D, INS, INS-IGF2, INSL3, INSL4, INSL5, INSL6, INSR, IREB2, IRF1, IRF3, IRF5, IRF7, IRF9, ISG15, ISG20, ISG20L2, ITGAL, ITGAV, ITGB2, ITK, JAG1, JAG2, JAK1, JAK2, JUN, JUND, KCNH2, KDR, KIR2DL1, KIR2DL2, KIR2DL3, KIR2DL4, KIR2DL5A, KIR2DS1, KIR2DS3, KIR2DS4, KIR2DS5, KIR3DL1, KIR3DL2, KIR3DL3, KITLG, KL, KLKB1, KLRC1, KLRC2, KLRC3, KLRC4, KLRD1, KLRK1, KNG1, KRAS, LACRT, LALBA, LANCL1, LAT, LBP, LCK, LCN1, LCN10, LCN12, LCN15, LCN2, LCN6, LCN8, LCN9, LCNL1, LCP2, LEAP2, LECT2, LEFTY1, LEFTY2, LEP, LEPR, LGMN, LGR4, LGR5, LGR6, LHB, LHCGR, LIF, LIFR, LILRB3, LIMS1, LMBR1, LMBR1L, LOC102723407, LOC102724971, LPA, LRP1, LRSAM1, LTA, LTB, LTB4R, LTB4R2, LTBP1, LTBP2, LTBP3, LTBP4, LTBR, LTF, LYN, LYZ, MALT1, MANF, MAP2K1, MAP2K2, MAP3K14, MAP3K8, MAPK1, MAPK14, MAPK3, MAPK8, MAPT, MARCO, MASP1, MASP2, MAVS, MBL2, MC1R, MC2R, MC3R, MC4R, MCHR1, MCHR2, MDK, MET, MIA, MICA, MICB, MIF, MLN, MLNR, MMP12, MMP9, MPL, MPO, MR1, MSR1, MSTN, MTNR1A, MTNR1B, MUC4, MUC5AC, MX1, MX2, MYDGF, NAMPT, NCK1, NCK2, NCOR2, NCR1, NCR2, NCR3, NDP, NDRG1, NEDD4, NENF, NEO1, NFAT5, NFATC1, NFATC2, NFATC3, NFATC4, NFKB1, NFKBIA, NFKBIB, NFKBIE, NFKBIZ, NFYA, NFYB, NFYC, NGF, NGFR, NLRX1, NMB, NMBR, NOD1, NOD2, NODAL, NOS1, NOS2, NOX1, NOX3, NOX4, NOX5, NPFF, NPPA, NPPB, NPPC, NPR1, NPR3, NPY, NR0B1, NR0B2, NR1D1, NR1D2, NR1H2, NR1H3, NR1H4, NR1I2, NR1I3, NR2C1, NR2C2, NR2E1, NR2E3, NR2F1, NR2F2, NR2F6, NR3C1, NR3C2, NR4A1, NR4A2, NR4A3, NR5A1, NR5A2, NR6A1, NRAS, NRG1, NRG2, NRG3, NRG4, NRP1, NRP2, NRTN, NTF3, NTF4, NTS, NUDT6, OAS1, OASL, OBP2A, OBP2B, OGFR, OGN, OLR1, OPRD1, OPRK1, OPRL1, OPRM1, ORM1, ORM2, OSGIN1, OSM, OSMR, OSTN, OXT, OXTR, PAEP, PAK1, PAK2, PAK3, PAK4, PAK5, PAK6, PCSK1, PCSK2, PDCD1, PDF, PDGFA, PDGFB, PDGFC, PDGFD, PDGFRA, PDGFRB, PDGFRL, PDIA2, PDIA3, PDK1, PDYN, PENK, PF4, PF4V1, PGC, PGF, PGLYRP1, PGLYRP2, PGLYRP3, PGLYRP4, PGR, PGRMC2, PI15, PI3, PIK3CA, PIK3CB, PIK3CD, PIK3CG, PIK3R1, PIK3R2, PIK3R3, PIK3R5, PLA2G2A, PLAAT4, PLAU, PLAUR, PLCG1, PLCG2, PLSCR1, PLTP, PLXNA1, PLXNA2, PLXNA3, PLXNA4, PLXNB1, PLXNB2, PLXNB3, PLXNC1, PLXND1, PMCH, PML, PMP2, PNOC, POMC, PPARA, PPARD, PPARG, PPBP, PPIA, PPP3CA, PPP3CB, PPP3CC, PPP3R1, PPP3R2, PPP4C, PPY, PRDX1, PRDX2, PRF1, PRKCA, PRKCB, PRKCG, PRKCQ, PRL, PRLH, PRLHR, PRLR, PROC, PROCR, PROK1, PROK2, PRTN3, PSMB8, PSMC1, PSMC2, PSMC3, PSMC4, PSMC5, PSMC6, PSMD1, PSMD10, PSMD11, PSMD13, PSMD14, PSMD2, PSMD3, PSMD4, PSMD5, PSMD6, PSMD7, PSMD8, PSME1, PSME2, PSME3, PSPN, PTAFR, PTGDR, PTGDR2, PTGDS, PTGER1, PTGER2, PTGER3, PTGER4, PTGFR, PTGS2, PTH, PTH1R, PTH2, PTH2R, PTHLH, PTK2, PTK2B, PTN, PTPN11, PTPN6, PTPRC, PTX3, PYY, QRFP, R3HDML, RABEP1, RABEP2, RAC1, RAC2, RAC3, RAET1E, RAET1G, RAET1L, RAF1, RARA, RARB, RARG, RASGRP1, RASGRP3, RBP1, RBP2, RBP4, RBP5, RBP7, REG1A, REG3G, RELA, RELB, RETN, RETNLB, RFX5, RFXANK, RFXAP, RHOA, RIGI, RLN1, RLN2, RLN3, RNASE2, RNASE3, RNASE7, RNASEL, ROBO1, ROBO2, ROBO3, RORA, RORB, RORC, RSAD2, RXFP1, RXFP2, RXFP3, RXRA, RXRB, RXRG, S100A1, S100A10, S100A11, S100A12, S100A13, S100A14, S100A16, S100A2, S100A3, S100A5, S100A6, S100A7, S100A7A, S100A8, S100A9, S100B, S100G, S100P, S100Z, S1PR1, S1PR2, SAA1, SAA2, SBDS, SCG2, SCGB3A1, SCT, SCTR, SDC1, SDC2, SDC3, SDC4, SECTM1, SEM1, SEMA3A, SEMA3B, SEMA3C, SEMA3D, SEMA3E, SEMA3F, SEMA3G, SEMA4A, SEMA4B, SEMA4C, SEMA4D, SEMA4F, SEMA4G, SEMA5A, SEMA5B, SEMA6A, SEMA6B, SEMA6C, SEMA6D, SEMA7A, SEMG1, SEMG2, SEPTIN7, SERPINA3, SERPIND1, SFTPA1, SFTPA2, SFTPD, SH2D1A, SH2D1B, SH3BP2, SHC1, SHC2, SHC3, SHC4, SKIC2, SLC10A2, SLC11A1, SLC22A17, SLC29A3, SLC40A1, SLIT1, SLIT2, SLPI, SLURP1, SOCS1, SOCS3, SOD1, SORT1, SOS1, SOS2, SP1, SPAG11A, SPAG11B, SPINK5, SPP1, SRC, SST, SSTR1, SSTR2, SSTR5, STAB2, STAT1, STAT3, STC1, STC2, STING1, SYK, SYTL1, TAC1, TACR1, TAFA1, TAFA2, TAFA3, TAFA4, TAFA5, TANK, TAP1, TAP2, TAPBP, TAPBPL, TBK1, TCF7L2, TCHHL1, TEC, TEK, TFR2, TFRC, TG, TGFA, TGFB1, TGFB2, TGFB3, TGFBR1, TGFBR2, TGFBR3, THBS1, THPO, THRA, THRB, TIE1, TINAGL1, TK2, TKFC, TLR1, TLR2, TLR3, TLR4, TLR7, TLR8, TMPRSS6, TMSB10, TMSB15A, TMSB15B, TMSB4X, TMSB4Y, TNC, TNF, TNFAIP3, TNFRSF10A, TNFRSF10B, TNFRSF10C, TNFRSF10D, TNFRSF11A, TNFRSF11B, TNFRSF12A, TNFRSF13B, TNFRSF13C, TNFRSF14, TNFRSF17, TNFRSF18, TNFRSF19, TNFRSF1A, TNFRSF1B, TNFRSF21, TNFRSF25, TNFRSF4, TNFRSF6B, TNFRSF8, TNFRSF9, TNFSF10, TNFSF11, TNFSF12, TNFSF13, TNFSF13B, TNFSF14, TNFSF15, TNFSF18, TNFSF4, TNFSF8, TNFSF9, TOR2A, TPM2, TPT1, TRAF3, TRH, TRHR, TRIM22, TRIM27, TRIM5, TRPC4AP, TSHB, TSHR, TSLP, TUBB3, TXK, TXLNA, TYK2, TYMP, TYROBP, UBR1, UBXN1, UCN, UCN2, UCN3, ULBP1, ULBP2, ULBP3, UMODL1, UNC93B1, UTS2, UTS2B, VAV1, VAV2, VAV3, VCAM1, VDR, VEGFA, VEGFB, VEGFC, VEGFD, VGF, VIM, VIP, VIPR1, VIPR2, VTN, WFDC2, WFIKKN1, WNT5A, XCL1, XCL2, XCR1, ZAP70, ZC3HAV1, ZC3HAV1L, ZYX

Column: aging-13-203771-s004.xlsx-Supplementary_Table_5-Supplementary_Table_5_Correlation_analysis_between_the_expression_of_seven_IRGs_and_the_infiltration_of_immune_cells; aging-13-203771-s004.xlsx-Supplementary_Table_5-Unnamed_5
Caption: 0.001, as well as UCN with Tgd (Spearman’s r = -0.31, P < 0.001) (**Supplementary Table 5**)
Genes (7): AMH, FABP4, GRP, INHBB, MC1R, NRG1, UCN
